Paper: PMC7571839
Gene lists read by software from the paper's tables and supplementary files (Rummagene). Names were converted to human gene symbols, whatever the organism studied; row order is not kept.

Column: CAM4-9-7646.nxml--ID
Caption: Five metabolic genes, acyl‐CoA synthetase long‐chain family member 6 (ACSL6), phospholipase A2 group **1**  Five lipid metabolism‐related signature genes identified from Cox regression analysis from TCGAACSL6LPCAT1PLA2G1BLCATSMPD4
Genes (5): PLA2G1B, SMPD4, LPCAT1, LCAT, ACSL6

Column: CAM4-9-7646-s004.docx-0-id
Caption: correlation with the overall survival (OS) for TCGA‐derived HCC cases (P < .05) (Table **S1**)  Table S1  Click here for additional data file
Genes (36): NEU1, SMPD4, ADH4, PLA2G1B, GLA, GPD2, GBA1, ADH1C, CYP4A11, PGS1, B4GALT6, ADH1A, SMPD3, DGKI, CHKB, PLPP1, GPD1L, DEGS1, MBOAT7, SMPD2, DGKD, LPCAT4, AGPAT1, ACSL6, GAL3ST1, ADH1B, GPAT2, SPHK1, DGKZ, LPCAT1, AGPAT4, LCAT, CHKA, ALDH2, PTDSS2, CPT1C
